Paper: PMC12641004
Source: Rummagene, which extracts columns of genes from supplementary tables. Genes are given as human symbols even where the study used another organism, and not in the table's order.

Column: Table_1.pdf-8-Gene_name
Genes (18): C2CD4B, CD74, ELF4, EPCAM, EPHA1, GALNT6, GPSM3, KIRREL2, KLF13, LPAR5, MAPK13, MYBPHL, MYH14, PDCD1, SACK1F, SMIM22, SPINT1, TSPEAR
